Paper: PMC11079397
Source: Rummagene, which extracts columns of genes from supplementary tables. Genes are given as human symbols even where the study used another organism, and not in the table's order.

Column: main.nxml-Table_5-Antibody
Genes (5): FOXP3, GAPDH, MRC1, RBMS3, ARG1
